Paper: PMC12732810
Source: Rummagene, which extracts columns of genes from supplementary tables. Genes are given as human symbols even where the study used another organism, and not in the table's order.

Column: ijms-26-11769.nxml-Table_1-Gene
Genes (8): ACAT1 ACSL1 ECHS1 HADHA HADHB HMGCL HMGCS2 OXCT1

Column: ijms-26-11769.nxml-Table_2-Genes
Genes (10): ACAT1 ACSL1 ACTB BDH1 ECHS1 HADHA HADHB HMGCL HMGCS2 OXCT1
